Paper: PMC10563173
Gene lists read by software from the paper's tables and supplementary files (Rummagene). Names were converted to human gene symbols, whatever the organism studied; row order is not kept.

Column: v319.xml-Table_2-Kinase
Genes (28): AAK1, PAK1, STK39, TRIM28, RAF1, RIPK2, CDK13, BRAF, LYN, MAPK3, PKN1, SLK, EGFR, PRP4K, MAPK1, CDK1, CDK3, LMTK2, ABL1, AKT1, SRC, CDK2, PKN2, ERBB2, PAK2, MET, EPHA2, DDR1

Column: v319.xml-Table_4-Kinase
Genes (14): NEK5, BMPR1A, NEK3, SLK, CASK, HASPIN, STRADA, MINK1, KALRN, WNK3, OBSCN, SPEG, TTN, DSTYK
